Source: Rummagene, which extracts columns of genes from supplementary tables. Genes are given as human symbols even where the study used another organism, and not in the table's order.

Genes (8): SCN10A, SCN1A, SCN2A, SCN3A, SCN4A, SCN5A, SCN8A, SCN9A
Column: HUMU-38-485.nxml--Protein
Caption: humans, 344 genes encode the pore‐forming subunits of ion channels. Mutations in more than **1**  Diseases associated with mutations in voltage‐gated sodium channelsNav1.1Nav1.2Nav1.3Nav1.4Nav1.5Nav1.6Nav1.7Nav1.8Nav1.9

Paper: PMC5413847
